Paper: PMC5716738
Source: Rummagene, which extracts columns of genes from supplementary tables. Genes are given as human symbols even where the study used another organism, and not in the table's order.

Column: oncotarget-08-98394.nxml--Genes_name
Caption: as an internal control. The primers were designed by Primer Premier 5.0 software (Table **1**)  Primers used for RT-PCRForward (5′ to 3′)TLR1TLR2TLR3TLR4TLR5TLR6TLR7TLR8TLR9OPN-aOPN-bOPN-cβ-actin
Genes (9): TLR1, TLR2, TLR3, TLR4, TLR5, TLR6, TLR7, TLR8, TLR9
